Paper: PMC11441259
Gene lists read by software from the paper's tables and supplementary files (Rummagene). Names were converted to human gene symbols, whatever the organism studied; row order is not kept.

Column: 13046_2024_3192_MOESM8_ESM.xlsx-Sheet1-Unnamed_3
Genes (12): B2M CD74 CD81 FSCN1 HLA-DRA IL12A IL12B IRF7 ISG15 PSMB10 TAP1 TAPBP
